Paper: PMC11923901
Gene lists read by software from the paper's tables and supplementary files (Rummagene). Names were converted to human gene symbols, whatever the organism studied; row order is not kept.

Column: ADVS-12-2414769-s003.xlsx-Fig_5b-Fig_5b
Genes (878): A1BG, A2M, AARS1, ABCA10, ABCE1, ABCF1, ABCF2, ABCF2-H2BK1, ABRACL, ACAA2, ACADM, ACAT1, ACLY, ACO2, ACOT7, ACP1, ACTA2, ACTB, ACTBL2, ACTG1, ACTN4, ACTR2, ACTR3, AHCY, AHNAK, AHSA1, AHSG, AIFM1, AK2, AKR1C1, AKR1C3, ALB, ALDH18A1, ALDH1A1, ALDH9A1, ALDOA, ALDOC, ALOX5AP, ALYREF, ANP32A, ANP32B, ANP32E, ANXA1, ANXA2, ANXA5, ANXA6, APEX1, API5, APMAP, APOA1, APOC2, APOE, ARCN1, ARF3, ARG1, ARHGDIB, ARPC1B, ARPC2, ARPC3, ARPC4, ARPC5, ATAD3A, ATIC, ATP1A1, ATP2A2, ATP5F1A, ATP5F1B, ATP5F1C, ATP5F1D, ATP5PB, ATP5PO, ATXN2L, BAX, BCAP31, BCLAF1, BLVRB, BRIX1, BSG, BTG3, BUB3, C1D, C1QBP, C3, C5, C7, C9, CACNA1B, CACYBP, CAD, CALM1, CALM2, CALM3, CALML5, CALR, CAND1, CANX, CAP1, CAPN1, CAPRIN1, CAPZA1, CAPZA2, CAPZB, CARHSP1, CASP14, CASP3, CAT, CATSPERD, CBX3, CBX5, CCDC124, CCT2, CCT3, CCT4, CCT5, CCT6A, CCT7, CCT8, CD99, CDC37, CDC42, CDCP2, CDK1, CFAP74, CFL1, CHCHD3, CHORDC1, CHTOP, CIRBP, CKB, CLIC1, CLTC, CMPK1, CNDP2, CNN2, CNPY2, COL3A1, COL6A3, COMP, COPB2, CORO1C, COTL1, COX4I1, COX5A, CP, CPB2, CPNE1, CRKL, CS, CSDE1, CSE1L, CSTA, CSTB, CTSD, CUL1, CUTA, CYB5B, DAD1, DARS1, DBI, DCD, DCXR, DDB1, DDOST, DDX1, DDX17, DDX18, DDX21, DDX27, DDX39A, DDX39B, DDX3X, DDX42, DDX5, DECR1, DEFA1, DEFA1B, DEK, DHX15, DHX9, DLAT, DLD, DNAJA2, DNAJB1, DNAJC7, DNM1L, DOCK2, DPYSL2, DSG1, DSP, DUT, DYNC1H1, ECH1, ECM1, EDF1, EEF1A1, EEF1B2, EEF1D, EEF1G, EEF2, EFHD2, EFTUD2, EIF1, EIF1AY, EIF2A, EIF2B1, EIF2S1, EIF2S2, EIF2S3, EIF3A, EIF3B, EIF3CL, EIF3D, EIF3F, EIF3H, EIF3J, EIF3L, EIF4A1, EIF4A3, EIF4B, EIF4G1, EIF4G2, EIF4H, EIF5A, ELAVL1, ELOC, EMD, ENO1, ENO2, EPB41, EPRS1, ERH, ERP29, ERP44, ESYT1, ETF1, ETFA, ETFB, EWSR1, EZR, F10, F2, FAH, FARSA, FARSB, FASN, FBL, FBLN1, FBXL8, FBXO6, FDPS, FEN1, FERMT3, FKBP1A, FKBP3, FKBP4, FKBP5, FLG, FLG2, FLNA, FN1, FSCN1, FTSJ3, FUBP1, FUBP3, FUS, G3BP1, G6PD, GANAB, GAPDH, GARS1, GART, GCN1, GDI2, GFPT1, GGCT, GGH, GIGYF2, GIMAP4, GLOD4, GLRX3, GLS, GLUD1, GMFG, GMPS, GNAI3, GNG2, GOT2, GPI, GRPEL1, GSTA1, GSTO1, GSTP1, GTF3C4, GTPBP4, GYG1, GZMA, GZMM, H1-2, H1-3, H1-4, H1-5, H2AC21, H2AC4, H2AC8, H2AZ1, H2BC11, H2BC12, H3C13, H3C14, H3C15, H4C1, H4C11, H4C12, H4C13, H4C14, H4C15, H4C16, H4C2, H4C3, H4C4, H4C5, H4C6, H4C8, H4C9, HADH, HADHA, HADHB, HARS1, HBA1, HBA2, HBB, HBG1, HBZ, HCLS1, HINT1, HLA-A, HLA-B, HLA-E, HMBS, HMGA1, HMGB1, HMGB2, HMOX2, HNRNPA0, HNRNPA1, HNRNPA2B1, HNRNPA3, HNRNPAB, HNRNPC, HNRNPD, HNRNPDL, HNRNPF, HNRNPH1, HNRNPH3, HNRNPK, HNRNPL, HNRNPM, HNRNPR, HNRNPU, HPRT1, HSD17B10, HSD17B4, HSP90AA1, HSP90AB1, HSP90B1, HSPA1A, HSPA1B, HSPA2, HSPA4, HSPA5, HSPA8, HSPA9, HSPB1, HSPD1, HSPE1, HSPH1, HUWE1, HYOU1, IDH3A, IFT25, IGF2BP1, IL1RAP, ILF2, ILF3, IMMT, IMPDH2, IPO5, IPO9, IQGAP1, ITIH1, ITIH2, ITIH3, JPT1, JPT2, KARS1, KHDRBS1, KHSRP, KIF2C, KIF5B, KIR2DS4, KNG1, KPNA2, KPNB1, KRT1, KRT14, KRT17, KRT2, KRT33B, KRT5, KRT6A, KRT77, KRT8, KRT86, L3MBTL1, LAP3, LARP1, LARS1, LASP1, LBR, LCP1, LDHA, LDHB, LETM1, LGALS1, LMAN2, LMNA, LMNB1, LMNB2, LOC102724594, LONP1, LRPPRC, LRRC59, LSM3, LUC7L2, LYPLA1, LYZ, MAB21L4, MACROH2A1, MAD2L1, MAGOH, MANF, MAP1B, MAPK1, MAPRE1, MARS1, MAT2A, MAT2B, MATR3, MCM2, MCM3, MCM5, MCM6, MCM7, MDH1, MDH2, ME2, MIF, MILR1, MKI67, MROH7, MSN, MTA1, MTA2, MTDH, MTHFD1, MTHFD2, MTPN, MYH9, MYL12A, MYL12B, MYL6, NAA10, NAP1L1, NAP1L4, NAPA, NARS1, NASP, NAT10, NHERF1, NMBR, NME1, NME1-NME2, NME2, NOLC1, NONO, NOP56, NOP58, NPEPPS, NPM1, NPM3, NUCLEOLIN, NUDC, NUDT21, NUDT5, NUP210, NUP93, OAT, OLA1, OTUB1, OXSR1, P4HB, PA2G4, PABPC1, PABPC4, PAFAH1B3, PAICS, PARD3, PARK7, PARP1, PCBP1, PCBP2, PCMT1, PCNA, PCNP, PDCD5, PDCD6IP, PDGFRA, PDIA3, PDIA4, PDIA6, PEBP1, PFDN1, PFDN2, PFN1, PGAM1, PGAM5, PGD, PGK1, PGLS, PGM2, PHB1, PHB2, PHGDH, PIP, PKLR, PKM, PLCB2, PLTP, PNP, PON1, POSTN, POTEE, PPA1, PPA2, PPAT, PPIA, PPIB, PPM1G, PPP2CA, PPP2R1A, PRDX1, PRDX2, PRDX3, PRDX5, PRDX6, PREX1, PRKCB, PRKCSH, PRKDC, PRMT6, PRPF19, PRSS1, PRSS3, PSAPL1, PSMA1, PSMA2, PSMA3, PSMA4, PSMA5, PSMA6, PSMA7, PSMB1, PSMB2, PSMB3, PSMB4, PSMB5, PSMB6, PSMB9, PSMC1, PSMC2, PSMC3, PSMC5, PSMC6, PSMD1, PSMD11, PSMD12, PSMD13, PSMD14, PSMD2, PSMD3, PSMD4, PSMD7, PSME1, PSME2, PSME3, PTBP1, PTBP3, PTMA, PTPN1, PUF60, RAB10, RAB11A, RAB14, RAB1A, RAB5A, RAB5C, RAB7A, RAB8A, RAC2, RACK1, RAD23B, RAN, RANBP1, RANGAP1, RAP1B, RARS1, RB1, RBBP4, RBM14, RBM14-RBM4, RBM3, RBM39, RBMX, RBX1, RCAN2, RCC1, RCC2, RDX, RFC3, RHOC, RNF115, RNF213, RNH1, ROS1, RPA1, RPA2, RPL10, RPL10A, RPL11, RPL12, RPL13, RPL13A, RPL14, RPL15, RPL17, RPL18, RPL18A, RPL19, RPL21, RPL22, RPL23, RPL23A, RPL24, RPL26, RPL27, RPL27A, RPL28, RPL29, RPL3, RPL30, RPL31, RPL32, RPL34, RPL35, RPL35A, RPL36, RPL36A, RPL37A, RPL38, RPL4, RPL5, RPL6, RPL7, RPL7A, RPL8, RPL9, RPLP0, RPLP2, RPN1, RPN2, RPS10, RPS11, RPS14, RPS15, RPS15A, RPS16, RPS17, RPS18, RPS19, RPS2, RPS20, RPS21, RPS23, RPS24, RPS25, RPS27, RPS27A, RPS27L, RPS28, RPS29, RPS3, RPS3A, RPS4X, RPS5, RPS6, RPS8, RPS9, RPSA, RRM1, RSL1D1, RUVBL1, RUVBL2, S100A11, S100A6, S100A9, SACM1L, SAE1, SAFB, SAR1A, SARNP, SARS1, SDHA, SEC61B, SEPTIN2, SEPTIN9, SERBP1, SERPINB1, SERPINB12, SERPINB9, SERPINC1, SERPINF1, SERPINF2, SERPING1, SET, SF1, SF3A1, SF3B1, SF3B2, SF3B3, SFPQ, SFXN1, SH2D1A, SH3BGRL, SH3BGRL3, SHMT2, SKP1, SLC1A5, SLC25A3, SLC25A5, SLC25A6, SLC2A1, SLC3A2, SLIRP, SMARCA5, SMC2, SMC4, SND1, SNRNP200, SNRNP70, SNRPA, SNRPA1, SNRPB, SNRPB2, SNRPD1, SNRPD2, SNRPD3, SNRPE, SPCS3, SRI, SRM, SRPRB, SRRM1, SRRM2, SRRT, SRSF1, SRSF11, SRSF2, SRSF3, SRSF6, SRSF7, SSB, SSBP1, SSR1, SSR4, SSRP1, ST13, STAT3, STIP1, STMN1, SUB1, SUGT1, SUMO2, SUPT16H, SVEP1, SYNCRIP, TAGLN2, TALDO1, TARDBP, TARS1, TBCA, TCOF1, TCP1, TFAM, TFRC, THBS1, TIMM13, TKT, TLN1, TMED9, TMEM109, TMPO, TMSB4X, TMX1, TMX2, TNPO1, TOMM22, TOP1, TOP2A, TOPORS, TPD52L2, TPI1, TPM3, TPM4, TPT1, TRA2B, TRAP1, TRIM28, TUBA1C, TUBA4A, TUBB, TUBB2A, TUBB4B, TUFM, TXN, TXNRD1, U2AF1, U2AF2, UBA1, UBA2, UBE2K, UBE2L3, UBE2N, UBE2V2, UCK1, ULK4, UQCRC1, USO1, USP14, USP39, VAPA, VARS1, VASP, VCL, VCP, VDAC3, VNN2, VPS4B, VTN, VWF, WARS1, WAS, WDR1, XPO1, XRCC5, XRCC6, YARS1, YBX1, YWHAB, YWHAE, YWHAG, YWHAH, YWHAQ, YWHAZ, ZC3HAV1, ZNF133, ZNF207, ZNF532, ZZEF1

Column: ADVS-12-2414769-s003.xlsx-Fig_5f-Fig_5f
Genes (970): A1BG, A2M, AARS1, ABCA10, ABCA13, ABCE1, ABCF1, ABCF2, ABRACL, ACAA2, ACADM, ACAT1, ACAT2, ACLY, ACO2, ACOT7, ACP1, ACTA1, ACTA2, ACTB, ACTBL2, ACTG1, ACTN4, ACTR2, ACTR3, AFM, AFP, AHCY, AHSA1, AHSG, AIFM1, AK2, AKR1B1, AKR1C1, AKR1C3, ALB, ALDH18A1, ALDH1A1, ALDH9A1, ALDOA, ALDOC, ALOX5AP, ALYREF, ANP32A, ANP32B, ANP32E, ANXA1, ANXA2, ANXA5, ANXA6, AOC3, AP2B1, APEX1, API5, APMAP, APOA1, APOB, APOE, APOH, APRT, ARCN1, ARF3, ARHGDIA, ARHGDIB, ARPC1B, ARPC2, ARPC3, ARPC4, ARPC5, ATAD3A, ATIC, ATP13A3, ATP1A1, ATP1B2, ATP2A2, ATP5F1A, ATP5F1B, ATP5F1C, ATP5F1D, ATP5PB, ATP5PO, ATXN2L, B2M, BAX, BCAP31, BCLAF1, BLVRB, BRIX1, BSG, BTF3, BTG3, BUB3, BZW1, C1D, C1QBP, C3, C4A, C5, C7, C8G, C9, CACNA1B, CACYBP, CAD, CALM1, CALR, CAND1, CANX, CAP1, CAPN1, CAPNS1, CAPRIN1, CAPZA1, CAPZA2, CAPZB, CARHSP1, CASP3, CAT, CATSPERD, CBX3, CBX5, CCDC124, CCT2, CCT3, CCT4, CCT5, CCT6A, CCT7, CCT8, CD99, CDC37, CDC42, CDC5L, CDCP2, CDK1, CFAP74, CFB, CFI, CFL1, CHCHD3, CHD6, CHORDC1, CHTOP, CIRBP, CKAP5, CKB, CLIC1, CLNS1A, CLTA, CLTC, CLU, CMPK1, CNDP2, CNN2, CNPY2, COL1A1, COL2A1, COL3A1, COL6A1, COL6A3, COMP, COPB2, COPG1, CORO1A, CORO1C, CORO7, COTL1, COX4I1, COX5A, CP, CPB2, CPNE1, CRKL, CRYZ, CS, CSDE1, CSE1L, CSTB, CTPS1, CTSC, CTSD, CUL1, CUTA, CYB5B, CYCS, DAD1, DARS1, DBI, DCXR, DDB1, DDOST, DDX1, DDX17, DDX18, DDX21, DDX27, DDX39A, DDX39B, DDX3X, DDX42, DDX5, DECR1, DEK, DENND4B, DHX15, DHX9, DIAPH1, DLAT, DLD, DNAJA2, DNAJB1, DNAJC7, DNM1L, DOCK2, DPYSL2, DRG1, DUT, DYNC1H1, DYNLRB1, ECH1, ECM1, EDF1, EEF1A1, EEF1B2, EEF1D, EEF1G, EEF2, EFEMP1, EFHD2, EFTUD2, EIF1, EIF1AY, EIF2A, EIF2B1, EIF2S1, EIF2S2, EIF2S3, EIF3A, EIF3B, EIF3CL, EIF3D, EIF3F, EIF3G, EIF3H, EIF3I, EIF3J, EIF3L, EIF3M, EIF4A1, EIF4A3, EIF4B, EIF4G1, EIF4G2, EIF4H, EIF5, EIF5A, EIF5B, EIF6, ELAVL1, ELOC, EMD, ENO1, ENO2, EPB41, EPRS1, ERH, ERP29, ERP44, ESYT1, ETF1, ETFA, ETFB, EVL, EWSR1, EZR, F10, F2, F5, FABP5, FAH, FARSA, FARSB, FASN, FBL, FBLN1, FBN2, FBXL8, FBXO6, FDPS, FEN1, FERMT3, FGA, FGB, FGG, FH, FKBP1A, FKBP3, FKBP4, FKBP5, FLNA, FN1, FSCN1, FTSJ3, FUBP1, FUBP3, FUS, G3BP1, G6PD, GANAB, GAPDH, GARS1, GART, GCN1, GDI2, GFPT1, GGCT, GGH, GIGYF2, GIMAP4, GLOD4, GLRX3, GLS, GLUD1, GMFG, GMPS, GNAI3, GNG2, GOT2, GPI, GPX3, GRPEL1, GSN, GSTA1, GSTO1, GSTP1, GTF3C4, GTPBP4, GYG1, GZMA, GZMM, H1-2, H1-3, H1-4, H1-5, H2AC21, H2AC8, H2AZ1, H2BC11, H2BC12, H3C14, H4C9, HADH, HADHA, HADHB, HARS1, HBB, HBD, HBG1, HBZ, HCLS1, HDLBP, HGFAC, HIGD1A, HINT1, HLA-A, HLA-B, HLA-E, HMBS, HMGA1, HMGB1, HMGB2, HMGN2, HMOX2, HNRNPA0, HNRNPA1, HNRNPA2B1, HNRNPA3, HNRNPAB, HNRNPC, HNRNPD, HNRNPDL, HNRNPF, HNRNPH1, HNRNPH3, HNRNPK, HNRNPL, HNRNPM, HNRNPR, HNRNPU, HP, HP1BP3, HPRT1, HPX, HSD17B10, HSD17B4, HSP90AA1, HSP90AB1, HSP90B1, HSPA1A, HSPA2, HSPA4, HSPA5, HSPA8, HSPA9, HSPB1, HSPD1, HSPE1, HSPH1, HTT, HUWE1, HVCN1, HYOU1, IDH3A, IFI16, IFT25, IGF2BP1, IL1RAP, ILF2, ILF3, IMMP2L, IMMT, IMPDH2, IPO5, IPO9, IQGAP2, ITGB2, ITIH1, ITIH2, ITIH3, ITIH4, JAM3, JCHAIN, JPT1, JPT2, KARS1, KHDRBS1, KHSRP, KIF2C, KIF5B, KIR2DS4, KLKB1, KNG1, KPNA2, KPNB1, KRT15, KRT18, KRT19, KRT33A, KRT33B, KRT6A, KRT77, KRT8, KRT84, L3MBTL1, LAP3, LARP1, LARS1, LASP1, LBR, LCP1, LCP2, LDHA, LDHB, LETM1, LGALS1, LMAN2, LMNA, LMNB1, LMNB2, LONP1, LRPPRC, LRRC59, LRRFIP1, LSM3, LSP1, LTA4H, LTF, LUC7L2, LUM, LYPLA1, MAB21L4, MACROH2A1, MAD2L1, MAGOH, MANF, MAP1B, MAP4, MAPK1, MAPRE1, MARS1, MAT2A, MAT2B, MATR3, MCM2, MCM3, MCM4, MCM5, MCM6, MCM7, MDH1, MDH2, ME2, METAP2, MIF, MILR1, MKI67, MMP19, MROH7, MSN, MT-CO2, MTA1, MTA2, MTDH, MTHFD1, MTHFD2, MTPN, MYH9, MYL12A, MYL6, NAA10, NAP1L1, NAP1L4, NAPA, NARS1, NASP, NAT10, NCAM1, NELL2, NHERF1, NMBR, NME1, NME2, NOLC1, NONO, NOP56, NOSIP, NPEPPS, NPM1, NPM3, NSFL1C, NUCLEOLIN, NUDC, NUDT21, NUDT5, NUP205, NUP210, NUP93, OAT, OLA1, OTUB1, OXSR1, P4HB, PA2G4, PABPC1, PABPC4, PAFAH1B3, PAICS, PARD3, PARK7, PARP1, PCBP1, PCBP2, PCMT1, PCNA, PCNP, PDCD5, PDCD6IP, PDGFRA, PDIA3, PDIA4, PDIA6, PEBP1, PFAS, PFDN1, PFDN2, PFDN4, PFDN6, PFKP, PFN1, PGAM1, PGAM5, PGD, PGK1, PGLS, PGM2, PHB1, PHB2, PHGDH, PKLR, PKM, PLCB2, PLG, PLTP, PML, PNP, PON1, POSTN, POTEE, PPA1, PPA2, PPAT, PPIA, PPIB, PPIF, PPM1G, PPP2CA, PPP2R1A, PRDX1, PRDX2, PRDX3, PRDX5, PRDX6, PREX1, PRKCB, PRKCSH, PRKDC, PRMT6, PROS1, PRPF19, PRPF8, PRSS1, PSAPL1, PSAT1, PSMA1, PSMA2, PSMA3, PSMA4, PSMA5, PSMA6, PSMA7, PSMB1, PSMB2, PSMB3, PSMB4, PSMB5, PSMB6, PSMB9, PSMC1, PSMC2, PSMC3, PSMC5, PSMC6, PSMD1, PSMD11, PSMD12, PSMD13, PSMD14, PSMD2, PSMD3, PSMD4, PSMD7, PSME1, PSME2, PSME3, PTBP1, PTBP3, PTMA, PTPN1, PUF60, RAB10, RAB11A, RAB14, RAB1A, RAB5A, RAB5C, RAB7A, RAB8A, RAC2, RACK1, RAD23B, RAN, RANBP1, RANGAP1, RAP1B, RARS1, RB1, RBBP4, RBBP7, RBM14, RBM3, RBM39, RBMX, RBX1, RCAN2, RCC1, RCC2, RDX, RFC3, RHOC, RNF115, RNF213, RNH1, ROS1, RPA1, RPA2, RPE, RPL10, RPL10A, RPL11, RPL12, RPL13, RPL13A, RPL14, RPL15, RPL17, RPL18, RPL18A, RPL19, RPL21, RPL22, RPL23, RPL23A, RPL24, RPL26, RPL27, RPL27A, RPL28, RPL29, RPL3, RPL30, RPL31, RPL32, RPL34, RPL35, RPL35A, RPL36, RPL36A, RPL37A, RPL38, RPL4, RPL5, RPL6, RPL7, RPL7A, RPL8, RPL9, RPLP0, RPLP2, RPN1, RPN2, RPS10, RPS11, RPS12, RPS13, RPS14, RPS15, RPS15A, RPS16, RPS17, RPS18, RPS19, RPS2, RPS20, RPS21, RPS23, RPS24, RPS25, RPS27, RPS27A, RPS27L, RPS28, RPS29, RPS3, RPS3A, RPS4X, RPS5, RPS6, RPS7, RPS8, RPS9, RPSA, RRM1, RRM2, RSL1D1, RUVBL1, RUVBL2, S100A11, S100A6, S100A7, SACM1L, SAE1, SAFB, SAMHD1, SAR1A, SARNP, SARS1, SCAND3, SCUBE2, SDHA, SEC22B, SEC61A1, SEC61B, SEPTIN2, SEPTIN9, SERBP1, SERPINA1, SERPINA7, SERPINB1, SERPINB9, SERPINC1, SERPIND1, SERPINF2, SERPING1, SET, SF1, SF3A1, SF3B1, SF3B2, SF3B3, SF3B4, SFPQ, SFXN1, SH2D1A, SH3BGRL, SH3BGRL3, SHMT2, SKP1, SLC1A5, SLC25A3, SLC25A5, SLC25A6, SLC2A1, SLC37A4, SLC3A2, SLC7A7, SLIRP, SMARCA5, SMC2, SMC4, SND1, SNRNP200, SNRNP70, SNRPA, SNRPA1, SNRPB, SNRPB2, SNRPD1, SNRPD2, SNRPD3, SNRPE, SNRPF, SNU13, SPCS3, SRI, SRM, SRP14, SRP68, SRPRB, SRRM1, SRRM2, SRRT, SRSF1, SRSF11, SRSF2, SRSF3, SRSF6, SRSF7, SSB, SSBP1, SSR1, SSR4, SSRP1, ST13, STAT3, STIP1, STMN1, SUB1, SUGT1, SUMO2, SUPT16H, SVEP1, SYNCRIP, TAGLN2, TALDO1, TARDBP, TARS1, TBCA, TBCB, TCOF1, TCP1, TES, TFAM, TFRC, TGM1, TGM3, THRAP3, TIMM13, TKT, TLN1, TMED9, TMEM109, TMEM131, TMPO, TMSB10, TMSB4X, TMX1, TMX2, TOMM22, TOP1, TOP2A, TOPORS, TPD52, TPD52L2, TPI1, TPM3, TPM4, TPR, TPT1, TRA2B, TRAP1, TRIM28, TRPM2, TUBA1C, TUBA4A, TUBB, TUBB2A, TUBB4B, TUFM, TXN, TXNRD1, U2AF1, U2AF2, UBA1, UBA2, UBE2K, UBE2L3, UBE2N, UBE2V2, UCK1, ULK4, UQCRC1, USO1, USP14, USP39, VAPA, VARS1, VASP, VCL, VCP, VDAC1, VDAC2, VDAC3, VIM, VNN1, VNN2, VPS35, VPS4B, VTA1, VWF, WARS1, WAS, WDR1, WIPF1, XPO1, XRCC5, XRCC6, YARS1, YBX1, YWHAB, YWHAE, YWHAG, YWHAH, YWHAQ, YWHAZ, ZC3HAV1, ZNF133, ZNF207, ZNF532, ZYX, ZZEF1
